Paper: PMC8170653
Source: Rummagene, which extracts columns of genes from supplementary tables. Genes are given as human symbols even where the study used another organism, and not in the table's order.

Column: 10495_2021_Article_1680.nxml--Case_no
Caption: Six patient samples and six healthy samples were included in the study (Table **1**)  Clinical characteristics of COVID-19 patientsC1C2C3C4C5C6
Genes (5): C2 C3 C4A C5 C6
